Paper: PMC12123666
Source: Rummagene, which extracts columns of genes from supplementary tables. Genes are given as human symbols even where the study used another organism, and not in the table's order.

Column: pr4c01020.nxml-2-Unnamed_0
Genes (6): C4A C3 C7 C5 C2 C6
